Source: Rummagene, which extracts columns of genes from supplementary tables. Genes are given as human symbols even where the study used another organism, and not in the table's order.

Genes (5): GAPDH, XPA, FUT1, TBXT, OCA2
Column: gkag947_supplemental_file.pdf-14-Unnamed_6

Genes (5): ERCC3, ERCC1, RPA1, RPA2, ERCC2
Column: gkag947_supplemental_file.pdf-35-XPC_1

Genes (6): ERCC1, RPA1, GAPDH, ERCC2, ERCC3, RPA2
Column: gkag947_supplemental_file.pdf-35-XPC_2

Paper: PMC13643169
